Paper: PMC11697049
Source: Rummagene, which extracts columns of genes from supplementary tables. Genes are given as human symbols even where the study used another organism, and not in the table's order.

Column: mmc1.docx-0-Gene
Genes (8): CASR, ATF6, TRPV4, FAS, ITPR1, CALM3, ATP2A2, CALB1

Column: mmc1.docx-2-Gene_name
Genes (9): ATP2C2, MAPK12, MAPK7, SLC35G1, MAP3K6, ATP2B1, CALB1, PANX1, ANKRD37
